Paper: PMC2866576
Gene lists read by software from the paper's tables and supplementary files (Rummagene). Names were converted to human gene symbols, whatever the organism studied; row order is not kept.

Column: mv-v16-843.nxml--Unnamed_3
Caption: patients with keratitis from whom strains of A. flavus were isolated is provided in **Table 2**  Clinical profile of patients with culture-proven keratitis due to Aspergillus flavusA. flavus Strain IDC1C2C3C4C5C6C7C8C9C10
Genes (8): C4A, C12orf57, C2, C6, C3, C5, C7, C9
